Paper: PMC11909107
Gene lists read by software from the paper's tables and supplementary files (Rummagene). Names were converted to human gene symbols, whatever the organism studied; row order is not kept.

Column: 41598_2025_93822_MOESM3_ESM.docx-0-Antibody
Genes (8): ATG5 FTH1 HMOX1 MAP1LC3B MT-CO2 NCOA4 SLC40A1 TFRC
